Source: Rummagene, which extracts columns of genes from supplementary tables. Genes are given as human symbols even where the study used another organism, and not in the table's order.

Genes (5): MPO, IL27, CCL3, CXCL8, CCL5
Column: copd-14-1879.nxml--Specificity
Caption: to innate immunity response and to neutrophilic activation (CCL3, CCL5, CXCL8, IL-27, LTB4, MPO, **Table S1**)  Summary of the ELISA assays performed on sputum supernatantsCCL3CCL5CXCL8IL-27LTB4MPO

Paper: PMC6709647
